Source: Rummagene, which extracts columns of genes from supplementary tables. Genes are given as human symbols even where the study used another organism, and not in the table's order.

Genes (221): SCN1A, LRRK2, ATP5MC3, ERBB2, HPRT1, WDR75, ATP5F1A, NDUFA10, CORO1A, CAT, BMP4, CMPK2, BSN, RAP2A, HNRNPL, DLG1, DDX21, KIF5B, UBE2N, CASP3, RELA, EIF2AK4, RB1, RAC2, COL1A2, CD4, PIK3CG, ACTL6B, PML, ACTB, HBEGF, IQGAP1, TXNDC9, LGALS3, WWP2, ARF5, PAK1, CCT2, CALM3, KCNMA1, PLD2, PARD6A, RAF1, RIPK2, MAP1LC3B, CENPE, RPS23, PRDX1, UQCRC1, VPS18, EGFR, MMP2, RPL12, MET, ITGB1, GNL3L, SNAP29, IL18, FERMT3, PSMD12, PPP3R1, RPL37, ACHE, SEC61A1, RAB1B, PPARGC1A, EP300, PDGFRB, POLR1A, ANPEP, XAB2, FYN, ABCC9, GNG11, RRP9, PRKACA, MRPL12, RHOQ, TBL1X, SLC32A1, CNN2, TWIST1, SNAP23, PDE1B, SNRPG, ARF3, TOMM22, ERBB4, ASCL1, SMARCA5, CTSZ, SIRT1, GSK3B, TUBA4A, EIF2AK3, BMS1, COL1A1, CALB2, EIF5A, ADRB2, RPS12, PEBP1, TSR1, PRMT5, CRKL, SPI1, PDE4D, AFG3L2, CBX4, CTSD, ARHGDIA, NR3C1, WDR12, WDFY4, ADAM10, STRN, BYSL, ATP5F1B, NOD1, MDH2, APOB, DLD, AHR, TLR4, NOTCH3, YBX1, CHMP4B, SLC17A6, RPS27L, LMNA, HDAC4, GNA13, ABCG2, CCT5, B4GALT7, PRKCB, CALR, KNG1, AGT, MAP2K2, CACNG2, RPS3A, EIF3A, MAPT, AKT3, RPL4, ADCY10, MAP1B, CCL2, ANXA5, ATP5MG, H4C6, RPL13, EZR, IDH3G, KCNC1, CALM2, NDUFB7, CYC1, MRPL16, KDR, DDX49, ERCC1, ITGA5, DCN, RPLP2, HGF, EPHA2, GRIN2C, PSMD2, GNG3, CNGB1, UQCRFS1, CYCS, UBL4A, RPS6, PIK3C3, GNG13, FTH1, RPSA, BCCIP, ATP6V1A, EIF4A1, SOX2, PLEK, SMAD3, KMT2C, ATP5PD, CDC37, ITGB5, DLL4, IFIH1, CTPS1, ABCF2, SCN2B, ACO1, NCOR1, H2BC21, EXOC6, RPS17, ATP6V1B2, EIF5A2, WAS, RPL3, CCT7, LRP1, ARHGDIB, BECN1, ATG3, CCNT1, CD86, IPO5, PSMD11, UBE2M, STUB1, STAT6, ATP6V0A1, MTOR, AHCY, COG3, RHEB
Column: 40478_2024_1891_MOESM4_ESM.xlsx-Top_hits_collated-1st

Genes (418): ATP5F1A, RPS6, MME, CALML4, GNL3L, EPHB4, AKAP1, UBR5, CTPS1, MRPS12, NEDD1, RPS25, PIK3R5, DICER1, GPC5, LAMA1, RAD50, KCNJ5, ADSL, PLRG1, CALB2, FLNA, HABP4, KCNAB2, IGFBP3, CADM2, MYO9B, KMT2A, PARK7, COPG1, ACTB, NTNG1, NEDD4, PSMC3, FCHO1, MARK3, ATG3, BECN1, MS4A6A, CYC1, ACSF2, RPS19, GRIK4, DCAF7, MDK, DOCK8, EZR, FBN2, PACSIN1, COX4I1, ATP2B1, EXOSC6, CASP2, BMS1, EEF1D, GUK1, VAV2, PPP1R12A, H2BC11, EIF4E, ETFB, PDE4D, KLC2, FZD4, SNAI2, ERBB2, NPHS1, PPP3CA, ATP6V1B2, RAD23A, PDGFA, IRF7, BEST1, EIF4EBP1, CD24, KIF1A, AGO4, ATP6V1C1, RPL34, ITGB1, PDHA1, H2AC18, APOC2, H2BC21, EGFR, RPS17, PREX1, SRSF2, CALD1, NACAD, C1QA, RPS29, EPHA2, SV2A, ITGAM, EFNA5, WEE1, PSMD12, IFT38, INPP5D, NOS1, YBX1, SULT4A1, SLC26A6, CRB2, MOV10, COL6A3, CRHR1, CA10, STX2, MYCT1, GNA13, RPL10, BTF3L4, ADCYAP1, STXBP3, PSMB2, ITPR2, ADAMTSL1, SYT11, RPL23, MYSM1, NIT2, TBL3, VTI1B, IKBKG, CACNA1I, GIPC1, ENTPD1, NDUFB6, CTSO, BOP1, CHRNA2, MAPK10, ACTA2, ERBB4, CALR, CDK18, MYO1F, ACAA1, MAPT, SYT2, STXBP2, PSMB8, ITGAL, MCL1, CD40, CXCL12, MRPL12, RPLP2, CLP1, SOX2, COX6C, SNU13, FLNB, DOCK4, CASP1, RPL4, LRRK2, ATP5MC3, HK1, NFE2L2, ADCY2, COL5A1, TPM3, RER1, RAPGEF1, ALOX5AP, FYN, FGF9, RBM34, GREM1, B3GAT1, CRB1, RPS6KA1, IMMT, YES1, DDX1, TGFB1I1, RAB7B, NFATC2, SLIRP, NDUFA8, KLC1, MDH1, PLAUR, CHGB, TCF4, WAS, VAPB, APOBEC3G, THBD, GSN, MDH2, TBR1, NAP1L1, LARS1, FGF12, EIF4A1, DLG4, TCF12, PTPRC, GNG5, A4GALT, C18orf32, ACTG1, TTC8, EP300, CHCHD10, PSTPIP1, GLI2, ADRB1, GABRG2, COMT, PDE1A, CST3, STAT4, MYH11, SRPRB, DLG1, ATP1A1, SERPINA1, SLC2A1, TRAPPC9, BCCIP, BMI1, RPL10A, GRIK1, CTNNA2, SIRT5, HSPA2, POLR3F, RPL23A, FGF1, ACO1, RPL13, PAXIP1, CLEC7A, EPS15, CHST15, GSK3B, TSR1, VAMP1, MYH10, SCN5A, ATXN3, CRKL, IFIT1, MRTO4, SLC25A5, UHRF1, RPS27L, TREM2, HNRNPF, SMARCA4, RPL26, COL11A2, CYCS, CALM3, RAB3IP, ALK, RFC1, SUCLG2, DCTN2, UCHL5, SCN1A, ACTN2, ARHGAP30, ITGB3, WDFY4, CCT2, LAMA2, CD86, COX8A, H2BC18, DCTN1, RRP1, CTRL, RPS3A, WDR18, PRKACA, OTUB1, ADCY10, MRPL21, NDUFB2, H2AJ, NDUFAB1, NCF4, SKIC2, LMNA, GAS7, CAMK2D, UQCRFS1, PIK3R1, CSMD1, TSR2, SDC4, EPHB1, UBE2N, CXCR4, TCEA1, TARS1, EIF3L, EHD1, ANGPT1, MET, CACNA2D3, IRAK4, SYNE1, DLG3, ATP6V0C, MYC, IL33, CD151, CD247, CCT5, PRKCA, FOXM1, PRMT5, SDC2, SMAD3, TAGLN, EIF5A, ITPR3, CUX1, TLR6, ACACA, SGK1, VPS52, DDX60, POLR2A, EBNA1BP2, CAMK1D, RELA, IGF2, MTOR, SEC61G, CLIP1, CIITA, SPART, CALM2, SYK, IL1R1, GABBR1, CTNND1, AGK, RDX, UBL4A, ADA2, PARP14, RYR1, PIK3CG, EXOC3, TMED7, VDR, CTNNA3, NT5C3B, CLDN5, GRIN2A, PGF, PPP2R1B, FKBP8, AGO3, FZR1, NSUN4, CLTC, ADAMTS4, RPSA, FGR, GTF2B, LPAR3, SLC16A3, CIAPIN1, VAV1, CHD3, DDIT3, GNAI3, SDC1, CASP3, AGT, COX7B, RPF2, DCC, PSMB3, ADCY7, RPL3, ATP5PD, NME2, COX5A, TAGLN3, EIF3A, TLR4, UBE2E3, DDX21, SASH3, SOCS2, UBE2L3, COPS7A, ANXA5, PTK2B, GPX3, ALYREF, GIT1, C1S, NFKB2, COL1A2, CASP4, FCGR1A, KCNJ9, GPHN, VSIG4, PTPRD, RPL12, UBL7, CAMK2B, CSF2RB, NCF2, GPI
Column: 40478_2024_1891_MOESM4_ESM.xlsx-Top_hits_collated-2nd

Genes (77): PIK3CG, CALM2, YBX1, COL1A2, MDH2, EIF5A, UBL4A, RPL13, EZR, CD86, RELA, TLR4, EIF3A, H2BC21, TSR1, MAPT, PRKACA, RPS6, GSK3B, MTOR, ITGB1, ERBB4, BMS1, ACO1, CYCS, SMAD3, ERBB2, ATP6V1B2, BCCIP, RPL12, ATP5PD, EGFR, CYC1, UQCRFS1, CRKL, DDX21, WAS, BECN1, CASP3, EIF4A1, EP300, CALR, CALM3, FYN, ATP5F1A, RPS17, PRMT5, LMNA, ADCY10, SOX2, SCN1A, CALB2, LRRK2, RPL3, ANXA5, CCT5, WDFY4, GNA13, RPL4, PDE4D, RPSA, CTPS1, PSMD12, RPS3A, ATG3, RPLP2, CCT2, RPS27L, ACTB, MET, DLG1, UBE2N, EPHA2, AGT, MRPL12, GNL3L, ATP5MC3
Column: 40478_2024_1891_MOESM4_ESM.xlsx-Top_hits_collated-Unnamed_6

Genes (562): ARF5, CD247, PRKACA, PSMC3, FCHO1, HGF, UQCRFS1, PARK7, LPAR3, TCF12, SLC32A1, KLC1, FGF12, STX2, CCL2, RPS3A, ATP5PD, CHCHD10, MET, GABBR1, FZR1, MAPT, CD40, PIK3R1, COPS7A, CSMD1, CTNNA2, CALD1, ARHGAP30, TBL3, FLNA, KCNAB2, ACTA2, CASP2, COPG1, EPHB1, RAD50, NOTCH3, DCTN2, PARD6A, POLR3F, TLR4, UQCRC1, NTNG1, GAS7, PSMD11, IL18, VAV2, CBX4, EIF5A2, ACO1, PRMT5, IPO5, COL11A2, ADSL, ALOX5AP, SCN2B, CACNG2, EXOC3, RFC1, PML, CD86, FLNB, SPART, GIT1, ANXA5, RPL13, RELA, GNAI3, IKBKG, LARS1, MMP2, KCNC1, KMT2A, IGF2, RAD23A, ATP6V1B2, DOCK4, GPHN, PIK3C3, WEE1, RPLP2, TPM3, NEDD1, UBL4A, NOD1, CLTC, CLEC7A, ACTG1, CASP4, KLC2, COX8A, TGFB1I1, COL5A1, ADCY10, YES1, BMI1, ATP5F1A, CAMK1D, H4C6, TCEA1, ITPR3, CTSZ, EGFR, ITGA5, SV2A, CRKL, LMNA, COX5A, SNAP29, SPI1, UHRF1, RPS27L, AGO4, MCL1, RAP2A, GIPC1, PPP3R1, CYC1, SULT4A1, XAB2, ATP2B1, MRPS12, GRIK1, CCT7, ADAM10, APOB, RPL26, C1QA, PSMB2, TBR1, VPS18, MRPL12, IQGAP1, ITGB5, TAGLN, EBNA1BP2, BCCIP, SNAP23, WAS, SOCS2, RAB7B, SNU13, EPHA2, VSIG4, CCT2, RAF1, LAMA2, IL33, CALML4, DCC, PDGFRB, TWIST1, EIF4A1, TLR6, EZR, ATP5F1B, SLC16A3, PACSIN1, B3GAT1, CTSD, SRPRB, CENPE, LGALS3, LAMA1, HABP4, PDE4D, RPL10A, SEC61A1, PLAUR, PSMD12, COL1A1, CTPS1, RPS6KA1, GTF2B, GRIN2C, CCT5, NFKB2, MAP1LC3B, MYO1F, MYSM1, KMT2C, GNG11, MDK, CALB2, NAP1L1, MDH2, STRN, CLP1, EPS15, GRIK4, BMP4, GNG3, H2AC18, RPL4, CA10, H2BC21, CNGB1, SYT2, CALM2, ANPEP, RDX, ATP5MC3, ACTN2, ADCY2, PPP1R12A, CTSO, EIF2AK4, RPSA, CRB2, SMARCA5, ACSF2, PIK3CG, BEST1, DCN, ACTB, WDR18, ITGB1, PDE1A, DDX60, VDR, CIITA, SASH3, DDX49, DDX1, CUX1, NACAD, EIF2AK3, TXNDC9, H2AJ, EXOC6, SMARCA4, COX4I1, MTOR, UBR5, WDR12, SYK, ANGPT1, NT5C3B, MARK3, ARF3, CIAPIN1, RPL3, RPS12, CAT, SDC4, SYNE1, AGK, FGF1, SUCLG2, VTI1B, SDC2, DLG4, CDC37, DDIT3, SRSF2, GUK1, FERMT3, CXCL12, NDUFA10, AKAP1, NEDD4, CTNND1, UBE2N, A4GALT, MYCT1, CHMP4B, HNRNPL, IL1R1, SLC26A6, GRIN2A, KNG1, CALR, VAPB, H2BC11, RPS17, COG3, FTH1, PLD2, ARHGDIA, IRF7, RHEB, DLL4, BTF3L4, SCN5A, CLDN5, SMAD3, PPARGC1A, ITPR2, GNG5, CCNT1, CD4, OTUB1, GSK3B, SCN1A, TRAPPC9, ACTL6B, ATP6V0A1, RRP9, ADAMTSL1, CHRNA2, ERBB4, SKIC2, HSPA2, FKBP8, HDAC4, GNG13, STUB1, NPHS1, ITGAL, NSUN4, ATP6V1A, VPS52, FCGR1A, RB1, ITGAM, RPL10, DCAF7, CRB1, MYO9B, DLG3, RPL12, PRDX1, ALK, SYT11, APOBEC3G, WDFY4, C1S, TSR2, PSMB3, SDC1, STXBP3, EEF1D, HPRT1, BOP1, CYCS, RPS25, EFNA5, RBM34, ACAA1, CTRL, GPC5, STAT4, ENTPD1, CNN2, TREM2, RHOQ, CTNNA3, EHD1, AHR, PTPRC, PRKCA, CD24, CSF2RB, KCNJ5, UCHL5, TSR1, MRPL21, GSN, FZD4, AHCY, ADRB2, KCNMA1, CDK18, UBE2L3, PGF, NCOR1, PTPRD, HBEGF, BECN1, IFT38, MOV10, INPP5D, CST3, EIF4EBP1, ITGB3, ERCC1, POLR1A, CACNA1I, CASP3, CRHR1, MDH1, YBX1, CASP1, FYN, IDH3G, CAMK2B, RPF2, WWP2, FBN2, ABCC9, NDUFB7, RPL37, ETFB, RPL23A, CALM3, GREM1, PSMD2, DCTN1, MRPL16, HK1, PRKCB, PSMB8, SNRPG, CAMK2D, ATP6V1C1, RAB3IP, MS4A6A, EPHB4, DLD, CHST15, ADA2, COL1A2, NFATC2, SIRT1, NDUFA8, GPX3, MAP2K2, AKT3, CXCR4, NIT2, PDGFA, PSTPIP1, COMT, ATP6V0C, PPP2R1B, IGFBP3, CADM2, NME2, PDHA1, PLRG1, IRAK4, SOX2, PTK2B, EIF5A, EIF3L, ACACA, KDR, APOC2, BYSL, H2BC18, CHD3, EIF4E, KIF1A, PDE1B, HNRNPF, RPL34, COX6C, VAV1, NFE2L2, CMPK2, UBL7, IMMT, RAB1B, SEC61G, AFG3L2, AGO3, MYH10, VAMP1, MME, ABCF2, LRRK2, AGT, NCF4, KIF5B, PAXIP1, ADRB1, ARHGDIB, ASCL1, GNA13, IFIH1, SIRT5, RIPK2, TMED7, MAP1B, TTC8, RPS29, CACNA2D3, GPI, TCF4, NDUFAB1, PPP3CA, BMS1, ADCYAP1, ACHE, THBD, ERBB2, WDR75, NOS1, ADCY7, SGK1, ATP1A1, PIK3R5, ALYREF, NCF2, UBE2M, NDUFB6, SLC2A1, TARS1, BSN, RPS23, ADAMTS4, DICER1, RRP1, NR3C1, MRTO4, RPS19, UBE2E3, C18orf32, EP300, KCNJ9, SLIRP, SNAI2, PLEK, GLI2, DOCK8, RPS6, RYR1, ABCG2, CHGB, FOXM1, PEBP1, DLG1, TUBA4A, TAGLN3, FGF9, EIF3A, GNL3L, ATXN3, SLC25A5, TOMM22, CLIP1, IFIT1, MYH11, STAT6, RER1, TBL1X, RPL23, CD151, COX7B, PREX1, ATG3, SLC17A6, GABRG2, FGR, PAK1, ATP5MG, LRP1, COL6A3, B4GALT7, STXBP2, DDX21, MYC, POLR2A, EXOSC6, SERPINA1, CORO1A, MAPK10, PARP14, NDUFB2, RAPGEF1, RAC2
Column: 40478_2024_1891_MOESM4_ESM.xlsx-Top_hits_collated-ID

Genes (72): RPL23, RPS6, RPS25, PTPRC, RAC2, TUBA4A, GSK3B, ITGB1, RPL3, MTOR, SMARCA4, GNG13, RPL4, CYCS, TLR4, RPL23A, RELA, CCT2, ITGAM, ACTB, RPS23, FYN, CXCR4, H4C6, CCT7, HGF, SEC61A1, BOP1, SMAD3, CASP3, PDGFRB, RPS19, POLR1A, MAPT, ATP5F1A, ACTG1, EGFR, PIK3R1, CLTC, KDR, CCL2, RPL26, CD4, SOX2, RPL12, MMP2, MYC, POLR2A, PARK7, LRRK2, PIK3C3, ERBB2, RPL10, SIRT1, RPS12, DLG4, CCT5, DICER1, ATP5F1B, IQGAP1, PRKCA, H2BC21, WAS, PLEK, CAT, VAV1, SPI1, ITGB3, RPSA, EP300, RAF1, PRKACA
Column: 40478_2024_1891_MOESM4_ESM.xlsx-Top_hits_collated-L3U_ID

Genes (31): ATP5F1B, CCT7, RPS23, SMARCA4, CXCR4, DICER1, RPS12, SEC61A1, RAF1, RPL23A, RPL10, PARK7, PDGFRB, POLR1A, VAV1, RPS19, CLTC, IQGAP1, PRKCA, TUBA4A, BOP1, PIK3C3, H4C6, GNG13, HGF, RPS25, RPL23, KDR, RPL26, MMP2, CAT
Column: 40478_2024_1891_MOESM4_ESM.xlsx-Top_hits_collated-ID_1

Genes (206): UBE2D3, YTHDC2, STAT1, MT-CO1, DDX51, CDH2, HSPA4, RBBP7, HSPA4L, SUPT6H, LSG1, PRKAG2, TFRC, SYT4, RAB6A, NDUFS3, BAG4, CHD4, CETN2, ACO2, USP9X, PMPCB, CDKN3, AIMP2, PRKAR2B, GNL2, PLK4, H4C6, DNA2, PLEC, USE1, RPL15, SNRPF, LCAT, PNKP, CHCHD3, EIF5B, BCL9, NDEL1, ERCC5, OGDH, KCNJ8, FANCC, VAMP4, HSPB8, RPL7A, CHKA, FGF13, ACOX1, GRIN1, MBNL1, UBQLN2, RECQL5, HSPH1, TARDBP, TIMM44, FBXO5, KDM1A, PRRX1, MAPRE2, ACTR5, PPAT, NTRK2, PHF5A, TPX2, SRSF9, RORA, HSPA1A, RPL19, ST13, XBP1, SYN1, DIDO1, AMPH, CTNNB1, HSP90AB1, CACNA1D, CCNA2, UPF3B, KARS1, COPS2, PTEN, FAIM2, AP3M1, KIT, RCOR1, APOB, GRB2, NCAN, SORT1, USP11, VPS41, ACE, SHH, SNRPA, CHRD, UTP15, DPYSL2, KCNA6, GAR1, AP2A2, NCBP2, CCND1, SEMA3F, NGFR, HERC2, RAB22A, MNAT1, CAV2, CDKN1B, PABPN1, LRRTM1, EIF3C, LYAR, NOM1, CHN2, UBQLN1, MAPK14, PSMC1, NCKIPSD, PDGFB, EIF2AK2, NASP, BUD13, SBDS, EIF4B, CBX5, KCNA5, HUWE1, ZC3H14, PARP2, NDUFB9, CCT4, SEMA6A, VPS39, PES1, CAV1, HSPA14, GAD2, DHX58, EXOSC10, OGG1, CEP164, DNAJB6, PARP1, CPSF6, DCTN5, PUM2, GFER, UFD1, BICD1, DGCR8, ADCY8, RPA2, RAD51AP1, FLT3, SEMA3A, YWHAH, FADD, MT-ATP6, POLR1C, ARHGEF9, EPHB2, ATG14, OMG, MT-CYB, PRKD1, SH3GL1, DDX39B, STX5, RAD21, NUP50, ITGA3, DDX17, DNMT3A, MCM7, GNAQ, MRPL27, CALM1, HLTF, GRIK5, MCM2, DNAJC6, TBPL1, ADAR, DDB2, KCNH2, SLC9A1, ACOT13, APBA1, NRP1, CCNA1, SNRPD3, RBM28, NDUFA9, SLC1A2, ATG7, SST, UTP20, RICTOR, RAB6B, BET1, EXOC2, MTREX, PAIP1, DNAJA1
Column: 40478_2024_1891_MOESM5_ESM.xlsx-combined_top_hits-1st

Genes (292): TMEM237, IQSEC2, RAB9A, LTV1, IDH1, UTP15, HUWE1, HSD17B4, DNA2, H2AX, GRB2, PPP1R9A, CYFIP2, OPCML, SLBP, HSP90AB1, HYOU1, RPL7A, NCAPD2, GCH1, UBE2D3, VPS39, NTRK2, DDX39B, MT-ND6, MYO18A, PTEN, OAS1, SPTAN1, GBE1, SORCS2, CLN3, BMAL1, NRXN1, ITCH, RPA2, ROBO1, MT-ATP6, DDX24, SNRPF, NIN, CTNNB1, LRRK1, RELN, CACNB2, NCAPD3, PRKAA1, MBP, FGF13, UBE2W, HSPH1, RACGAP1, DNAJB11, DNAJA1, MYH3, GFM1, MCM7, NPHP4, CHD4, NDUFA9, RPL35A, MAGED1, NOP16, PRKAG2, WAC, PLCG2, NLGN4X, MPP3, UBQLN1, DHX36, INTS2, CSNK2B, CACYBP, WDR36, KPNA6, CPSF6, MDC1, ATG13, KDM5A, FOXP3, CAV1, TUBA1B, MT-CO2, SMARCA1, FKBP5, GIGYF2, GSPT1, LAMA2, SNRNP70, TAF1L, FAAP24, PAICS, COL5A2, LYAR, EPS15L1, FGFR3, TTC12, OGT, ZC3H11A, NTNG2, PRICKLE1, LY6H, LSM5, LIG3, GRM3, ARHGEF7, TADA2A, KMT2B, HSPA14, NCBP3, SAMM50, KARS1, DNAJC6, NCAPG2, LDB1, ORMDL3, NBR1, STX10, RAE1, SH3GL2, PICALM, CACNA1E, SRSF11, DPYD, LAMP2, COL9A2, MBNL1, RPL15, CCT4, COL11A1, CNTRL, ATG7, KPNA4, PFKFB3, G3BP1, DYNC1H1, UBQLN2, CHRNA4, HNRNPR, PTPRA, SARNP, CBX6, MT-CYB, TGFBR1, PSIP1, NAPB, SUDS3, NUP50, RRP12, HTR1A, CEP162, UTP14A, KCNN3, EMID1, KCNG1, MT-ND1, H3C12, LARP4B, MT-ND4, PIAS3, CEBPA, ARHGAP11B, NSF, PLCB4, CHERP, EIF4B, ATXN7, EPHB2, SEMA6A, MYH14, RHOA, RBM19, CCNA2, POLDIP3, TPX2, COL6A1, DIABLO, PES1, DDX51, KIF4B, TNIK, STAT1, EXOSC10, RPSA2, OBSCN, HSPA4, SNRPB, SEC22B, TRUB2, UBQLN4, GAD2, CUL4B, TFAM, FBXL16, KCNC2, ENY2, PSEN2, PFDN6, CBFB, DDOST, IRF2, COL16A1, DDX42, LDLR, UNC45A, KLF4, KDM3A, CETN2, EARS2, CEP152, DDX17, KDM1A, L1CAM, TFRC, MT-CO1, GOLGA1, FADD, LUC7L3, KCNIP2, ERCC5, DHFR, SHH, CBY1, RPL9, BCL2L11, STX16, PLEC, KIT, CACNA2D2, PNPLA6, NCEH1, TFDP1, KCNC4, RPL6, DDX6, MMS19, SDHC, UBE2J2, WDHD1, GNG10, RAB5C, DYSF, RAB6A, PLXNB2, MAP3K5, PCGF5, PARN, NCBP2, MPND, CEPT1, PLCB3, MYO6, INTS1, COL4A3, CALM1, SCN3B, RPS24, DYNLL1, NEB, MAN1B1, KHSRP, KCNS3, STMN2, GRB10, EIF4E3, CDKN3, FLOT1, LDB3, PARP1, GRIN2B, BAG1, SMURF1, PSMD6, NDUFA1, CERT1, POLD1, NUP58, POSTN, ARFRP1, DDX27, INTS4, GNL2, HSPA1A, MT-ATP8, CNBP, HLA-C, POLR1C, CHRM2, RBBP7, KCNAB1, GRIN1, THRB
Column: 40478_2024_1891_MOESM5_ESM.xlsx-combined_top_hits-2nd

Genes (431): KARS1, PFKFB3, BET1, FKBP5, RPL35A, STX5, AIMP2, MAP3K5, TARDBP, FAAP24, PLCB3, INTS4, KCNA6, INTS2, NCAN, PPP1R9A, CCNA1, OAS1, RELN, EXOSC10, MT-ND4, SNRNP70, CCT4, WDHD1, USP11, MCM2, NTNG2, TPX2, PHF5A, LAMP2, MBP, ITGA3, SLC1A2, XBP1, PNPLA6, YWHAH, SORCS2, UFD1, NASP, G3BP1, THRB, SNRPF, PIAS3, FLT3, DDX39B, MT-CYB, ATG13, PPAT, OGG1, PABPN1, KCNS3, NCEH1, MAN1B1, ATG7, HUWE1, UTP20, CCND1, RPL19, ACO2, NOP16, CEP164, UBE2J2, DPYD, APOB, RPS24, MDC1, DDX24, DIABLO, NDUFB9, PLCB4, RPSA2, CBY1, OBSCN, UTP15, PTPRA, NCBP2, DDB2, NSF, SH3GL1, TNIK, EIF2AK2, CCNA2, DIDO1, RICTOR, GRIK5, DDX51, CAV1, LTV1, LIG3, LRRTM1, CALM1, DGCR8, FBXL16, OGT, GRB10, DDX27, RAB5C, AP3M1, CSNK2B, HSPA4L, NDUFA1, GNG10, FGFR3, LDB1, EPHB2, KPNA6, HSD17B4, COL16A1, VPS41, STMN2, NTRK2, KCNJ8, WDR36, TAF1L, SH3GL2, BCL2L11, RAE1, PLCG2, CACNA1D, KHSRP, DHX36, KIF4B, ZC3H14, HLTF, TADA2A, OMG, MYO18A, ERCC5, NAPB, MRPL27, KDM1A, DDX17, COL6A1, CHERP, NRXN1, TBPL1, PNKP, FANCC, PSIP1, HYOU1, FLOT1, DYSF, PFDN6, HSPA4, FBXO5, SEC22B, HSPA14, SST, SHH, MT-ND1, PRKAR2B, GSPT1, CDKN3, PSEN2, SPTAN1, LUC7L3, DHFR, VPS39, CACNA1E, MYH14, CAV2, NLGN4X, LSG1, PRKAA1, UBQLN1, CHKA, PLEC, PRKAG2, DNAJA1, UBE2W, BCL9, EARS2, DDX42, SMURF1, HSP90AB1, CACNA2D2, EIF4E3, CHRD, HNRNPR, KCNC2, SMARCA1, BAG4, STX10, ADAR, ARHGEF9, LCAT, GAR1, RPL7A, MAGED1, GNAQ, BMAL1, MYH3, RPA2, HSPB8, RAB6A, CPSF6, ZC3H11A, GRM3, NOM1, RAB6B, TGFBR1, GAD2, TFAM, LDB3, COPS2, ACOT13, H2AX, PAICS, AMPH, NRP1, FAIM2, RORA, GFER, CLN3, SARNP, H3C12, PAIP1, NCAPD3, RBM19, DYNLL1, DYNC1H1, USP9X, DHX58, GOLGA1, MYO6, HSPH1, RHOA, DDX6, ARHGAP11B, CYFIP2, ARHGEF7, CACNB2, MT-ND6, CEBPA, TTC12, SRSF11, CHCHD3, DNAJB6, ADCY8, LRRK1, SUDS3, CHRM2, RECQL5, PSMC1, KMT2B, SORT1, DNAJB11, PCGF5, BAG1, UBQLN2, PLXNB2, KDM5A, SDHC, PARP2, LY6H, UTP14A, DPYSL2, MPP3, DDOST, AP2A2, SEMA3A, SEMA3F, EPS15L1, FGF13, FOXP3, LSM5, SUPT6H, COL11A1, RCOR1, KCNH2, MPND, PICALM, PES1, TFDP1, NDUFA9, NUP50, CDH2, PRKD1, STAT1, KCNG1, NCAPG2, LARP4B, SEMA6A, EIF4B, CEPT1, CACYBP, MT-CO2, LDLR, CTNNB1, TUBA1B, BICD1, MMS19, H4C6, SLBP, OPCML, COL4A3, PARP1, SNRPA, NPHP4, INTS1, ROBO1, GFM1, TFRC, MAPRE2, NCAPD2, RPL6, RPL15, L1CAM, NEB, GCH1, KCNAB1, RPL9, RAB9A, RAB22A, PLK4, ACTR5, NGFR, KCNIP2, CNTRL, GIGYF2, NCBP3, PRICKLE1, WAC, IQSEC2, MNAT1, PTEN, POSTN, KPNA4, TMEM237, USE1, RBBP7, PDGFB, EXOC2, ACOX1, LYAR, RAD51AP1, EIF3C, KCNC4, HLA-C, UPF3B, EMID1, GNL2, VAMP4, SNRPD3, BUD13, COL9A2, KLF4, UNC45A, POLD1, CUL4B, HSPA1A, DNAJC6, IRF2, CBFB, COL5A2, ENY2, NCKIPSD, PUM2, TIMM44, CDKN1B, CHRNA4, LAMA2, SRSF9, OGDH, NIN, ATXN7, SBDS, RACGAP1, APBA1, EIF5B, DNA2, MCM7, KIT, NUP58, CNBP, CERT1, ATG14, SAMM50, GRIN2B, GRB2, KCNA5, SYN1, HTR1A, UBQLN4, UBE2D3, ORMDL3, MBNL1, PARN, CHD4, IDH1, CEP162, SYT4, MAPK14, PSMD6, RBM28, STX16, GBE1, ST13, ACE, CEP152, CBX5, MTREX, SLC9A1, FADD, DCTN5, POLDIP3, SNRPB, MT-ATP6, PMPCB, ARFRP1, RAD21, MT-CO1, GRIN1, TRUB2, KCNN3, RRP12, ITCH, YTHDC2, PRRX1, CBX6, HERC2, KDM3A, NBR1, NDUFS3, CHN2, SCN3B, POLR1C, NDEL1, DNMT3A, CETN2, MT-ATP8
Column: 40478_2024_1891_MOESM5_ESM.xlsx-combined_top_hits-Combo

Genes (125): SLBP, CDKN3, STAT1, PES1, DDX39B, NTRK2, PABPN1, HUWE1, MT-CYB, RRP12, CAV1, VAMP4, RAB6A, LYAR, RELN, RPS24, CALM1, SYN1, SH3GL2, TFAM, YTHDC2, TPX2, MAPK14, HSPH1, SNRPD3, APOB, GNAQ, RPL15, KIT, PLK4, FGF13, XBP1, EMID1, DDX27, POLDIP3, KARS1, CUL4B, NCBP2, POLR1C, FKBP5, CDH2, CPSF6, PRKAG2, GRIN1, RPL7A, RPL6, GNL2, ERCC5, HSP90AB1, MCM2, HSPA14, NDUFA9, SHH, RPL35A, RPA2, CCT4, GRB2, GAD2, DDX17, UTP15, DNAJC6, DDX24, RBBP7, DDX51, GAR1, DNAJA1, PTEN, MCM7, NRXN1, EXOSC10, DNMT3A, UBQLN1, SNRNP70, PARP1, TFRC, SNRPF, KDM1A, EPHB2, CTNNB1, CETN2, DDB2, MTREX, HSPA1A, MBP, CDKN1B, TARDBP, H4C6, POLD1, NSF, DNA2, SRSF9, NGFR, RPL9, KCNH2, IDH1, HSPA4, ATG7, GRIN2B, UFD1, CEBPA, ITCH, SNRPB, ACO2, RPL19, RAE1, PHF5A, CBX5, EIF5B, WDR36, RHOA, CCNA2, GSPT1, PLEC, SEMA6A, EIF4B, DHFR, DDX6, GFM1, UBQLN2, PSMC1, BCL2L11, CHD4, RBM28, H2AX, CCND1
Column: 40478_2024_1891_MOESM5_ESM.xlsx-combined_top_hits-Combo_1

Paper: PMC11603868 (part 2 of 2)
